Paper: PMC5732740
Source: Rummagene, which extracts columns of genes from supplementary tables. Genes are given as human symbols even where the study used another organism, and not in the table's order.

Column: oncotarget-08-103437.nxml--Unnamed_0
Caption: A total of **1**  Protein levels in circulation and mRNA expression in tissueNT-3TNFBCD5uPAIL-1raFlt3LDNERCXCL1CD6CD40CDH3PECAM-1TIE2FasLFR-alphaCD69CD244TWEAKIL-12BEGFRNTRK3ErbB4/HER4IL-12
Genes (18): CD6 EGFR LTA CD244 IL1RN FOLR1 CD5 PECAM1 DNER CDH3 IL12B NTRK3 CD40 NTF3 TNFSF12 CD69 CXCL1 TEK
